Paper: PMC4214414
Source: Rummagene, which extracts columns of genes from supplementary tables. Genes are given as human symbols even where the study used another organism, and not in the table's order.

Column: ncomms6191.nxml--Patient; ncomms6191.pdf-0-K6
Caption: rectum and showed tubular histological features without evidence for an increase of infiltrating lymphocytes (**Table 1**)  Clinical characteristics of colorectal neoplasms of Family K exhibiting the germline V78M SEMA4A mutationK6K10K13K14K16K17K18K20K26
Genes (7): KRT20, KRT18, KRT16, KRT10, KRT26, KRT17, KRT14

Column: ncomms6191-s1.pdf-8-Gene
Caption: Supplementary InformationSupplementary Figures 1-14 and Supplementary Tables 1-6
Genes (23): ANKRD28, STT3B, DCBLD2, P2RY4, PRR14L, ZNF660, GBP5, SLC16A9, PODNL1, SRSF12, FILIP1, RABGAP1L, ARSH, B3GLCT, SEMA4A, ADAMTSL4, UBOX5, EPHA4, CDC25B, ZNF763, RTEL1, MOGAT1, SKA3
